Paper: PMC9248879 (part 2 of 3)
Source: Rummagene, which extracts columns of genes from supplementary tables. Genes are given as human symbols even where the study used another organism, and not in the table's order.

Column: supp_gr.275831.121_Supplemental_Table_S1.xlsx-2012_overlapped_proteins-GeneName
Caption: Supplemental Material
Genes (1979): TWF2, CNP, CCDC138, CEBPD, CALML6, CDCA7L, MAMSTR, MLXIPL, GPR50, GALNT9, TOX3, BMP8B, APOH, SLC6A19, YPEL3, H2AC12, TMEM68, KCNJ12, BEGAIN, RBKS, PLCXD2, TMTC3, EFCAB10, MYD88, NDUFC2, CSF1R, CHML, GNG4, SCART1, LAPTM5, SRA1, SRD5A3, NPC1L1, VAV3, SIGLEC5, TESC, CYP11B1, CENPM, SLC19A3, TMEM190, ACAT2, METRNL, FZD7, POU3F1, TSHZ1, PORCN, STRA6, PTPRJ, OTUB2, TDRD15, NTN4, MCM7, RNF39, TSSK1B, SNX2, ALDH1A3, CHST6, TEX15, MIOX, NT5DC2, AGMAT, POLD1, DEGS2, NID1, RPS6KA1, EIF4EBP1, GNAL, STRADA, POLR2F, ZDBF2, TPM4, ABCC11, CHST9, RETSAT, ARHGAP22, SLC16A13, EIF5AL1, DDB2, MUC5AC, GPER1, MAN1C1, USH1G, ASB4, SLC5A10, HCN3, HNF4G, ARMC5, P2RY2, FREM1, DENND3, OR8G5, VGLL3, GRPEL2, MT1X, CAMK2B, LYNX1, PKIG, PAPSS2, DNAH10, RBP4, RHOC, IMPACT, MGST1, GPHA2, RHBDF1, SLC43A1, HMMR, PLB1, HK2, SRPRB, ALDH16A1, CASP10, AK1, TRPM2, MANEAL, B3GNT7, APOBEC3G, TJP2, NHS, LYN, MYT1, ADGRG1, RNF144B, AMZ2, ADAMTS2, ACHE, PRKACA, TLE5, ITPKB, HABP4, GSTM3, S100A6, GUCA2B, MAP3K12, CDC45, TYRO3, ANXA8L1, ZNF440, SH2D4A, SAPCD2, AKT1S1, ADAMTS7, FRMD1, APOA5, SLC37A2, UNC5B, PLA2G4C, PHLDA3, ARHGAP30, PHF7, FLRT2, LCE1C, DUT, ATP2A3, PRPH, DEPDC1B, SNAI3, A1CF, TP53I3, ANO4, CALCOCO1, KCTD1, FZD3, SH3RF2, GRHL3, PIM1, TPCN2, GAD1, RIPOR1, MDM2, FAM149B1, NKAIN4, UBA7, PLEK2, DTX4, RTKN2, FAS, PDGFB, BTBD10, ESPNL, TMEM14A, RDX, TMEM253, CPT1A, GABBR2, DUOXA2, FASN, CARD14, KRT33A, FGG, CERS1, FBLN2, CDON, RIOK3, FGFR2, OSMR, RIC3, FLYWCH1, GLUD2, RSAD1, FAM13C, NSD1, KCP, TRPM6, ADISSP, CAPN2, VASP, CCDC112, MLF2, SCN2B, OTOF, KCTD6, WFIKKN2, TUBB6, TUBA4B, PPFIBP1, MBOAT4, BMP8A, DPYSL4, CELSR3, LHX6, CYP51A1, SGK2, RCC1L, CDHR2, LCE1B, CDKN2C, PMAIP1, TAT, REEP2, ARHGAP23, SYT8, ADAMTSL2, NPIPB8, SEC14L2, CAB39L, VWF, FABP1, TET3, XAF1, ALDOC, BACE1, PKLR, CIITA, IL21R, AMOTL1, SH2D2A, TMEM175, SLC30A10, RAC2, PAFAH1B3, ABCB1, CA14, PRR5L, MYO15B, CPEB4, FYB2, BCAS1, KCTD15, AP1M2, VIL1, DGCR6, SLC16A9, SPATA7, KIF12, CATSPERG, FABP2, TP53INP2, DKC1, CCDC122, N4BP2L1, SLCO4C1, LDB1, VMAC, TUBA1C, B3GNT3, TMEM63B, GRIP2, TMT1A, DONSON, LDLRAD4, NR4A1, DOC2B, DDN, RNASE7, UCP2, DDR1, WNT9A, CST4, HCAR3, FGD3, SLC2A13, HES5, GBE1, CIMAP1D, NAALAD2, ASPHD1, AHSG, RTN1, SLC35G1, C10orf88, CYP24A1, ENG, ACSM2B, CEP85L, PRCD, GNAI1, APOA2, NPIPB11, PLIN5, CBX8, TANGO2, DUSP5, GJC1, CD24, MICALL1, PALMD, FBXO17, NALF2, FJX1, SLC22A3, AQP3, C1S, NFE2, SIPA1L2, DTL, PYROXD2, PPP2R5D, NHERF2, GAS2, PTRHD1, ISL2, ANP32E, FEZ1, H3C6, NRM, TMEM154, CRPPA, TSEN15, POTEE, TEP1, FGFR4, LIMA1, UNC45B, MEP1A, ADH4, CSF3, AQP7, TPPP2, LPAR6, RANBP10, ADAM23, UNC93B1, KCTD11, PLXDC1, CHD5, SYT12, PLAUR, EFNA1, XBP1, RPS27L, EI24, SLC25A47, EPOP, ID2, FAM177A1, SULT1A3, DEPDC5, KREMEN2, S1PR3, MUC17, KIF3B, MCM6, SSX2IP, OVOL1, CDIP1, TRIOBP, IKBIP, MLH1, L1CAM, SCD, LMNB1, PMP22, E2F1, PKN3, KCNE4, TNRC18, FRMD5, NFIX, SEPTIN11, AMPD2, ECM1, PNPLA3, PFKFB3, SERPINC1, TMEM51, SYT17, NUP62CL, BTD, ANGPT4, CDK4, BLNK, GLCCI1, SYNGR3, PLA2G12B, SH2D6, ENHO, BLOC1S2, PEX1, SPON2, DDC, MIS18A, RNF19B, PRKAB1, STARD5, TPCN1, RBM18, KIF18B, SLC1A5, IFITM3, TMEM109, APOBEC3B, STXBP3, DNAJC9, ADGRA2, KCNN4, DENND11, TNFSF10, TOE1, CAPN9, MARVELD2, CEP76, SLC45A4, SMAD3, ACOX2, MYL9, SPATA6L, SLC68A1, NANS, P4HA2, ITIH5, FAM181A, GNMT, CRISPLD2, FAM174C, ARVCF, TMEM255B, POLH, PTGES, KCNN1, SAMHD1, CD9, ALG1L2, OTULINL, DACT3, ELFN1, GABRE, DIPK1C, LAMA1, POLR3G, TMEM40, GPD1, KCTD14, DRC10, ARRB1, TBC1D2, OTP, UHRF1, UBASH3B, PDE3A, ZNF554, SC5D, MCM5, SIGLEC14, RYR1, SEMA3G, ANKRD27, NEURL2, CNTNAP1, PTCH1, KDELR2, UCN, NAALADL1, WNK4, PROCR, APAF1, ORMDL3, ENDOD1, PRICKLE2, CCDC60, DCPS, AKT1, CTXN1, VANGL1, TIGD3, ANKUB1, NGFR, PDE2A, SNED1, TMPRSS4, NHSL1, POTEI, TNFRSF10B, SOAT2, HCAR1, SCN4B, CATSPERD, TYRP1, DUOX2, ADAMTS13, ARSL, KANK3, KLLN, RIPK2, HCFC1, GAL3ST4, PSTPIP2, LYRM9, ANPEP, CIMIP5, FZD4, HS3ST3A1, TNFAIP8, VASH1, GRB10, GJA3, AXL, ZNF425, RPP40, HCN4, EDA2R, C3orf70, DYSF, CLCN2, CLCN5, ALDH18A1, KCNQ1, SNRNP25, CIBAR2, ITPKC, SALL1, FXYD2, ABCG2, CABLES1, COL28A1, FUT3, IL33, CAMSAP3, GPR153, PCLO, TRIM22, AURKB, RBM47, SLC5A5, TPMT, TPRN, PLA2G2A, ITGA2B, PXDN, KCTD3, SLC38A11, TMT1B, NEURL1B, TNFSF4, TRIP13, DHX33, ITLN2, LURAP1, ARL11, HAVCR1, CCDC3, METTL8, NLRX1, CNGB1, ITGAX, GLYCTK, AOX1, KITLG, AKAP9, UNG, FKBP14, ARG2, TMEM80, PCNA, CDH10, STX1B, CYGB, AP4E1, PRODH, AMHR2, CNTN1, GLIS2, NKD2, DRC3, ZDHHC14, SRSF2, SRM, TNFRSF25, WDR18, ANGPTL1, LYAR, SULF2, SLC2A5, H4C3, INKA2, CYSRT1, PLPPR1, SNX29, PRF1, SNTA1, MOGAT3, NTAN1, PBK, CSMD3, ZNF683, DOCK10, SAMD1, NPIPB2, EPN3, ACLY, OPCML, TBX15, SLBP, SYDE1, SURF1, ST7, MAPK11, POGLUT3, CAPN15, ARSB, TECR, RGS20, STN1, RNF207, PROM1, MYADM, INPP1, CSDC2, ERF, LBR, RHBDF2, APOC3, TMC8, TMEM53, PARP3, PRODH2, KCNH3, ERLIN1, CCDC178, JADE1, NPIPB9, ZNF699, BRME1, ITGAM, RBM41, CRYBB3, BTG2, CARF, C1GALT1, TTC39B, ABCA5, SPMIP9, ATP6AP2, RAB31, CYP4F12, MPP7, GAS7, ASAH2, RHCE, CGNL1, C9orf152, NPIPB13, DRAXIN, SPTBN4, MYCN, TINCR, ENTPD7, EPHX2, DENND1C, ZNF749, OTOS, LRP8, DNASE1L1, CALHM1, TNFRSF10A, CD82, ANAPC15, ARHGEF37, H2AZ1, SMARCD3, ADRB2, SERPINA6, METTL27, ADIPOQ, PDYN, RIMKLA, ABCC4, PODXL2, TNFSF15, SESN1, HTRA4, MRPL12, FBXO5, TIFA, MAST4, ABCG1, ELOVL2, POLA1, CNNM1, FKBP5, SPINT1, PRPSAP2, JAG2, CTSZ, SUGCT, DDAH2, LAMB3, ADCY3, IGFBP3, BIRC7, IP6K3, CNOT12, UCN2, PLD5, SLC19A2, APOBR, PAPPA, ENDOG, CA11, PCOLCE2, ZNF654, PDE4C, PRPS1, NSG1, C1orf210, MAF, TEDC1, MTARC1, LDLRAD1, LRATD2, EID2B, PLCD1, H4C8, ADSS1, NAT8, NR3C1, MYO6, MIB2, PDGFRB, NOXA1, PTGR2, COL7A1, ATOSA, CCND2, PTPRB, HSPA12A, DES, WWC3, INKA1, SLC40A1, RPL22L1, PHLDB3, FOXN1, C4orf46, ZNF491, SHMT2, SMIM38, GPAA1, BTBD19, SLC44A2, ARC, LONP2, IL12RB2, CYP3A5, PPM1H, PKDCC, ZMAT3, MAP1A, MAFA, FBN2, PERM1, KIF5A, MYO7B, MDFI, SLC4A11, TNNT3, MFAP3L, TMTC2, OR8G1, CPN2, USP2, FADS3, TMBIM1, SLC25A45, GJB5, TMEM98, BICD1, SRGAP3, MUC12, HHAT, TREML1, SLC12A5, MPP3, GLDC, PLA2G4F, FRMD4A, GALNT4, LRRC28, ZNF30, ADAMTS4, LAMA3, SLC39A5, HRAS, OLFML3, AIF1L, NOP56, HSD17B11, MXRA7, FAM185A, SESN2, PNPO, COL4A2, DIPK1B, ELAVL3, CAVIN1, SPTLC3, TP53I11, AJM1, RFLNB, GPCPD1, HK1, MUC2, ZC3H6, ALOX12B, PLEKHF1, HMGCL, ZNF280A, DQX1, PLAU, BCL9, CST1, EIF5A, RASSF5, ELAPOR2, IGSF23, KLHL12, PTPRE, TRPM5, GRID1, DNPEP, CHEK1, SYNE1, TMEM250, COLGALT2, DIP2C, EMP2, IGDCC4, ALPL, DUOX1, RAB43, NCAPD3, MVP, NUAK2, SESN3, RAVER2, PLEKHH3, ATAD2, SERTAD2, ZNF28, XPC, WDR62, MYBPC2, PLEKHG1, CD248, TAFA4, FBXO44, TRIM66, HHEX, OR6B2, TP53INP1, SFN, MIIP, SMTN, VIPR1, NOTCH4, KCNC4, POLR3K, ZAP70, ODAM, LOXL4, MARF1, ALDH3A2, DNAAF3, IKBKE, H4C1, WIPF3, NPIPB12, MARCHF2, BCLAF3, IRAK4, RBP1, STRC, BTBD8, SLC52A1, MTHFD1, GYG2, OTOP2, CNPY4, BAHCC1, RHBDL2, CD3D, PHYHIP, SIX5, SCNN1D, MR1, TSLIG3C, KCNG1, MUC16, PAICS, DEFB1, OR52N4, STX12, ARHGAP10, FOXF1, LOX, BCAR3, TGS1, MRTO4, LRRC38, IGFBP7, CLTRN, RIMS2, NYAP1, OTX1, TERT, RNF138, SERPINE1, CCDC68, TCP11L1, EFCAB12, MYMX, MAEL, CST5, DENND6B, AHNAK2, BPI, IL1R1, SELENOM, NXT1, SORCS2, TUBA4A, B4GALT1, HMCN2, UCK2, STEAP1, HRC, SLC35E4, ZBTB5, SLC12A4, GLUD1, CEP95, TCP11L2, PARP8, KLB, BMP1, SPNS3, MSH6, FRMD8, CYP1A1, MAFB, PRLR, ADPRHL1, ADAM22, CGN, UBALD2, BARD1, TEAD2, RALGAPB, NLRP6, APOBEC3C, RAB30, LMO4, CAPS, TNFRSF14, GPI, FDXR, APOL6, DPEP2, STUM, CYRIA, LACC1, SP6, NBL1, RGL1, MATN3, MYOM1, CDH3, MTTP, IFI35, PADI3, SHROOM3, HHATL, TGFBR1, CLDN2, OSBPL1A, SPRN, MXRA8, NOPCHAP1, TGM4, USP18, DBI, DRC11L, DAXX, GLS2, H3C13, FHIP1A, ORAI3, TRIM55, CRTAC1, ELOVL6, SIRPA, TAP1, TBC1D2B, ACTA2, TRIM63, SHBG, IDUA, CSNK1G1, EPS8L3, BEND3, CD36, RASGRF1, DCLRE1B, CREB3L3, PLEKHO1, ZNF563, HSPG2, C1QL3, JPH4, ANKRD24, S1PR4, PGM1, ADAMTS1, CRIP3, BAK1, HMGB3, SEPTIN4, KCNH4, IZUMO1R, AK4, HDGFL3, ZNF467, NUPR1, RXRA, MAPRE3, ATP2B1, RBM38, RABEPK, APOO, LAMP3, FBL, VCL, HCN2, LSS, CEP164, MCTP2, DHCR7, AMACR, SQLE, FXN, ZFHX2, LIX1L, CISD3, CDH2, ARL6IP6, SNN, NOTCH1, SLC2A2, SNX32, FBF1, PPM1D, PHGDH, BHLHA15, TTYH1, PRMT1, RHOD, ZNF385D, BCL2, SHMT1, HLA-DOA, H2AC4, SLC5A11, SSTR2, PTPRU, FAM43A, COL17A1, PLTP, UBE2QL1, COL9A2, MPC2, OSCP1, AKR1D1, TMEM62, TBCB, NT5DC4, MAPK13, ZNF561, ZNFX1, ZNF165, BLVRB, SEMA3F, CDH1, TMEM41A, ZNF704, SBK1, SEC22A, HBP1, PPP1R14A, ZNF682, ERBB3, WDR72, RRM2B, ING1, CFAP410, GPR87, DCLRE1A, E2F2, TICRR, SNRNP40, SLC9B2, ASTN2, FKBP4, STAT3, ADGRB1, LGALS7, NCOA7, EBP, KIF17, SCN3B, DNAH2, EPPK1, FAM117A, CDC42EP1, FMO5, VASH2, RTL5, DNAI3, IGSF8, MSH2, FCRLA, ART4, SAA4, RIPOR2, APBB3, PPA1, KATNB1, ASIC1, MMP9, STXBP6, ERBB2, CYP4F11, GSDME, CACNA1H, POU2F3, NETO2, RENBP, GLTP, DZIP1, TLCD1, ALDH7A1, IKZF4, NACAD, GPRIN1, COL5A1, SERPINE2, ZNF469, CNOT9, PGAP1, DCDC2, FGB, PPAT, KLF12, CELF2, TNXB, APOA4, SCARA3, SCGN, RALGDS, ZBBX, CDKN2A, ANXA8, VARS2, TMEM8B, GLT1D1, NRP2, MOAP1, ATG4A, NABP1, TMEM39B, H1-5, NR5A2, PPM1K, IDI1, SLC6A4, NBPF1, ISX, SULT1C4, BIN1, MAP3K11, CEP170B, OR56B1, EOMES, VDR, NUDT19, CYFIP2, WSB1, FOXS1, GRIN3B, PLD6, MCM4, ARHGEF40, MAZ, KLHL30, MT2A, PRAM1, SOX13, SSTR5, SLC24A4, TBL1X, CKM, LRRC58, DNAH17, IGFALS, SS18L2, NADSYN1, DCP1B, ZFYVE1, CFAP251, TTC39A, TMEM91, NAB1, COTL1, VAMP8, P3H2, VKORC1L1, PODXL, H2BC14, NET1, DLAT, PRDX2, STOX1, SACK1H, LAMC3, MAGEB6, CMTM8, SLC30A1, TRAPPC6A, GAS2L2, A4GALT, NTPCR, KLHL7, CIMAP1C, ZNF337, APLP1, NAAA, E2F7, STAT1, DSCAML1, SLC17A2, NPDC1, PAQR7, IL22RA1, OSBPL3, KIAA0513, ENTPD2, IL18, ABCA3, AUNIP, EGR2, MICALL2, ARMC6, THNSL1, BCL2L12, MRI1, PLCH1, CHRAC1, PRAP1, NKX1-2, ABCA12, JCAD, VAMP5, ITPRIPL1, IFNGR2, INTS7, RAB37, CLIC4, PARP12, CES4A, PLXNB3, PLPPR3, PAQR4, SCGB1A1, CLN8, LSM6, PAQR9, FIGN, PALM, PPP1R14C, NOLC1, LIN28B, GSTM4, ARHGEF25, PEAR1, CDK2, CD79B, SDC1, ACTB, ZNF468, RIIAD1, VPS37D, MCM3, DERA, CD19, AP1S3, C8A, MUC19, HKDC1, ACER2, CSPG4, HOXC13, DHRS13, SYTL1, FBXL2, SMO, HOXA10, H2AC16, UFM1, CLU, FDX1, MCRIP2, CDCA5, CACNA1C, H2BC13, EFCAB8, GDNF, RHPN1, TOR4A, TMED1, ZNF33B, RAD51C, TCF19, SYN1, AGT, KEL, DPH2, CSTA, ZNF367, TAF3, TNNC1, PODNL1, ZNF853, DORIP1, TMEM191C, JAM3, MTNAP1, TLCD3A, FRMD4B, CES2, IFITM1, CYP3A43, CLP1, RASL10B, EPHA10, NTN1, PCSK5, FAM222A, TM7SF2, PLA2G6, BMAL2, PRKX, MCM10, CPSF4, CPA1, ZBED3, ZNF79, FOXO6, CPE, MET, TIGAR, HSPA4L, DMBT1, TUBB, ANK1, ATXN7L2, CAMK1G, INF2, FAM89A, AHI1, RAD52, GLIPR2, EML2, H2AC15, SLC25A29, ZNF395, KCTD20, PPARG, KCNK10, SERPINB5, TNNI2, MORC4, GPC4, KRT17, BGN, LPAR2, ZFP69B, NCR3LG1, GREB1, MACIR, CDKL1, MATK, EEF1AKMT4, RASSF8, NR0B2, PITPNC1, PRKG1, LRPAP1, GXYLT2, DAO, LRATD1, TMPRSS7, MUC6, HES2, CPLX2, PML, FAM20C, SVIP, SKP2, ISCU, PADI4, SMOC1, FAM90A26, CKB, NOTCH3, GALNT11, SLCO2B1, RGMA, FGA, NIPAL1, PTK2B, CCDC85B, ARHGEF3, PLEKHG4, OTOA, SLC2A4, CYB5D1, MTHFD2L, TRIM29, ZNF423, KRI1, C3orf52, FBXW2, NOD1, CTSC, SLC7A8, CDKN1A, TAFA2, MEX3A, PIERCE1, LRP10, MCHR1, ZSCAN4, ICOSLG, ABHD1, EVI5L, ASPG, GSTT4, FOSL2, GAREM2, ZDHHC22, METTL1, ATG16L2, TCEAL7, WHRN, GFRA1, GATA6, NTN3, GLB1L2, ZNF550, TMEM131L, AHDC1, SRRT, RRAD, BCAT1, ALOX5, KCNG2, TBX4, CATIP, SLC35C1, CPA6, ZCCHC24, NIBAN3, KLHDC7A, APOBEC3D, CA5A, SERTAD1, SPC24, ANKRA2, ENO3, CGB7, AGTRAP, AQP8, TAF4B, B4GALNT4, BACE2, GOLGA1, TEX9, SLC29A4, SPACA9, GM2A, CLCA2, CREBRF, CEL, PTAFR, SERPINA7, SERPINI1, RFNG, PIP5K1B, ST6GALNAC2, ANKRD65, CALHM2, SUV39H1, IGFLR1, PTTG1, TMEM147, CXCR2, CLGN, SETD7, GPC6, RASA3, PDE6C, ZNF441, CHRNA4, TAGLN, DNALI1, SOX7, CDC42BPG, COL5A2, PTP4A3, SDSL, ZNF614, MYBL2, GPR35, CEBPZOS, LCE1F, CAV2, TRERF1, ATP2B2, CYP4F3, GNAI2, NPIPB4, SQOR, CHRNA3, CCNE2, PMEPA1, DRC7, ZNF564, NPIPB5, WT1, MT1G, PLAGL1, RASAL1, DSC3, ERMP1, PLEKHM3, APOBEC3H, CYP2W1, FAM227B, PYCARD, IGSF9B, PRXL2B, TMEM143, UNC13A, NATD1, RINL, ESYT2, IQCN, IFITM2, PARD6G, PGF, EFNB1, ZACN, STING1, CACNA1B, CROCC, BCO2, PROM2, PLCL2, POLE2, CCDC187, UPB1, RAMP2, ARHGEF4, KAT2B, CSF3R, SGK3, IGFBP2, ATP1A2, TP73, CA7, HCAR2, H4C4, SPEG, TAX1BP3, MAPRE2, MLKL, ATXN3, TMEM198, PIDD1, TET2, ETV7, CELF3, SYNE3, UNC93A, FGF19, WDR76, LPIN3, OPHN1, PCSK9, HMGCS1, RTKN, TRIM5, PLXNB2, NECTIN4, CYP7B1, ABCG4, CACNG1, ESPN, CFAP74, YBX3, CPN1, LRP2BP, CCDC63, KRT15, ASPSCR1, NPPC, IGFL2, PRADC1, GAS6, HADH, SRSF8, GALNT10, ZNF540, UBE2H, CES1, SLC48A1, SFRP4, BMP7, DPYSL2, RARA, ZP1, APOF, BBS1, ACY3, SLC9A3, RADIL, TREM2, DNAJB5, POMZP3, FA2H, PLIN4, CYP26A1, PLEKHA2, LAMP2, FOSL1, TMPO, FOXJ1, SDHAF4, CCDC39, GINS2, TSPAN18, ASIC4, FOXRED2, IGFBP1, PTDSS1, CEBPE, VILL, ITGA1, BDH1, GAST, SLC38A3, SIAE, S100A11, H2AC14, MYO7A, SH3BGRL2, INTU, MVD, WDR20, DNAJC18, ADCY1, ISYNA1, ELP5, DGKH, TTC12, POLR1G, RIMS4, CROT, CDC42EP3, SORBS3, RFC2, ARL8A, DVL1, CA13, SUSD6, FAM110C, RAPGEF3, RABL2B, FCHO2, CPAMD8, PRELID1, POU2F2, FAM111B, BLCAP, ITGA3, ADA, VWA1, DNAH3, WASF3, ORAI2, MARVELD3, TYSND1, SELENBP1, GRAP, ZNF385A, TMEM119, MTARC2, TSPAN33, IRAK2, H3C2, GCKR, S100P, CNR1, PM20D2, STIL, COCH, LTBP2, PRPS2, DCST2, CENPO, ICAM3, FRMD3, DOCK8, RABL2A, MYO1G, LRIG1, LY6D, SLC18B1, PLEKHG5, TIMM21, CLDN11, SPATA18, SLC60A1, TUBB2B, CHMP3, ZFP90, NODAL, RALGPS2, FRMPD2, TRIM3, LRP4, MIDEAS, ZBTB12, GGT6, SPATA21, SPATA33, ZNF37A, ANKS4B, ZNF658, LCE1E, FDPS, P2RY11, IMPA2, CHURC1, IRX3, DOK4, GPRC5A, CBX2, ZNF184, CTH, CPB2, CYP27B1, TREH, GH2, ICAM4, CYP4F2, PYHIN1, MT1E, RANBP1, NT5E, COLGALT1, POTEF, ZMYND19, KCNJ4, AMDHD1, POLD4, H2BC11, CCNK, SOCS2, ARL13B, CABYR, FAXDC2, SLC7A11, PLA2G4D, PHOSPHO1, DCTPP1, CITED4, GPC1, CMTM7, ELAC1, ZNF511, MMP14, KIF26B, TUBA1B, DGKZ, ADAMTSL4, PLK2, SLC39A10, MAK, SPTSSA, IGDCC3, SLC2A11, CASKIN1, LSP1, EMP3, EBI3, ENTPD8, TGM5, BRMS1L, PERP, TBCEL, FSD1, POGLUT2, PRXL2C, IFNAR2, NXPH4, LCN15, MCUB, GADD45A, TMEM229B, FAM151A, DGKA, THBS1, LMNB2, ABHD4, VCF1, CDC25A, MDFIC, CDC6, NRGN, LGALS3, BBC3, MCM2, PLK3, TM7SF3, TMEM74B, CARMIL2, GRIN2C, MAP2K6, CENPV, CERS5, SHROOM2, IDH2, TSPAN11, SEC11C, LRFN1, MIMS2, GFI1, CYP3A7, GPSM1, MUC13, ZNF195, GLIS3, QPCTL, PPFIA3, NFE2L3, CARMIL1, NR5A1, SCN4A, ORC1, ATAD3C, DDX50, ARNT2, SLC25A24, BAG2, LIMK1, ZNF383, ARSA, TSPAN1, DSEL, H2BC3, MAT2B, SLC44A5, IFRD2, TBKBP1, CHAF1B, RB1, SLC39A14, H2BC12, TLE3, BBS4, SIDT2, CTBS, LOXL1, CCDC74A, TMC7, CD109, NCMAP, USP1, CPEB2, TBX1, CMBL, HAL, CPED1, MFSD12, ANKRD62, HUNK, NRCAM, HS3ST6, ATP9A, CACNA2D4, TRAK1, LNP1, OGDHL, CAMK2N1, MGAT3, KRT80, TOM1L2, MYDGF, TFB1M, LCE1D, MPZ, AKAP5, GPR176, SLC6A1, PAIP2B, PLPP3, ERMARD, INHBC, DST, SPECC1, STX6, FBXO22, FBXO43, POLD2, KRABD3, ANXA6, HRCT1, PLEKHB1, EXO1, ST3GAL1, SRRM3, FIBCD1, NUDT18, LARGE2, MMP2, CCDC90B, RIPOR3, TRIM38, DIAPH3, MYH10, NEU3, MT1F, PECR, LGALS7B, NR2F1, PCYT2, FAM110B, LEAP2, LHX3
